Paper: PMC8789842
Gene lists read by software from the paper's tables and supplementary files (Rummagene). Names were converted to human gene symbols, whatever the organism studied; row order is not kept.

Column: 41598_2022_5404_MOESM3_ESM.xlsx-EC_DEGs_EC_2_vs_1-Unnamed_0
Caption: Next, we identified 67**3**  Supplementary Information 3
Genes (669): CHCHD10 PLAT RSL1D1 BST2 PPFIBP1 DYNLT3 RAB3C DNAJB4 PPP1CB GPRC5B SNRK DEGS1 HSPB1 RPS14 PIM3 SSUH2 FBLN5 APLNR NPC2 JAG1 COL18A1 IL11RA LAPTM4A RAC1 PALMD FRMD4B RPL3 PSAP LPCAT2 NDUFC2 IGF2 EXOC6 KLF6 NHERF2 PTGDS SKIL ASS1 CD9 PTGER4 LSR TM6SF1 CEP85L SPTLC2 THBD CYGB ALDH1A1 IGFBP4 PAPSS1 RAB7A HLA-DPA1 SEC11C UBB AK1 ANXA3 RASIP1 EFCAB14 FTL TESC CCDC69 ACTN1 RAB2A SSTR1 BMX PTP4A3 MYCT1 ILK PLS3 FBLN1 ITPR2 CYTL1 IGFBP7 PIGT PPP2R3C OCIAD2 DOCK9 LY96 RPL5 CITED4 THBS1 TRIB1 NTPCR RNF11 COX17 UPP1 CEBPB RPS9 SGCE TMEM255B SEMA3G RNASE1 SH3BP5 CFH APLP2 ARL2BP NBL1 SNCG RPL31 RNF145 PXN RASA4 KLF2 POSTN TPM2 PRCP VIM PPDPF EMP2 GADD45B PDCD4 VWF TPT1 PODXL CD55 FKBP11 RPL10 CLSTN3 POMP ADGRF5 IL15 RPS15 ATP13A3 BTNL9 LPCAT4 PRDX5 RPL35A POLE4 PEPD SPARC MX1 USP36 CLIC4 ABI3 DSTN CD58 CLEC14A LTBR CDH5 CDC42BPA RPS19 ATP6AP1 CDC42EP3 DBI CMIP DLL1 MFGE8 CST3 CCL23 MYL12B SLC2A3 MT1X CYSLTR1 KCTD12 GFUS ID1 PPP2R5A PTTG1IP PLIN2 TGFBR3 ARHGEF15 SRPX IKBIP APOLD1 IL32 SRSF3 EGFL7 EBPL RAMP2 ABCG2 IER3 STXBP1 TNRC6A HEXIM1 ETS2 RPS4Y1 ADIRF RPL36A CCL2 RAB11B HES1 WSB1 HLA-DQB1 FGL2 MTUS1 ADD1 NUDT4 MMP2 BGN MRPS6 MLKL SPINT2 APOL3 DHRS3 AKR1B1 SAT1 RPL15 ITM2A FDPS PLP2 PMVK ADGRG6 NDRG1 CALD1 CRIP1 PKIG SGK1 RPL7 SLC3A2 ATP1A1 TIMP1 AMD1 TSPO ACTG1 NOTCH4 S100A4 DUSP23 ARID5B GPIHBP1 EDN1 PLK3 COL8A1 OPTN ARL15 MARCKSL1 HERPUD1 MDK MGST3 UBE2J1 GJA4 BLOC1S1 TNFRSF1A PLK2 APOD LHX6 LMCD1 CREM RARRES2 YWHAH UQCRQ KIF19 HSP90AB1 CDC42EP4 FABP4 MAP4K2 MAFB CRIM1 COL6A2 FHL1 RHOU NR4A2 DCN RPS3 EIF4G2 IER2 TNFRSF12A GUK1 SRP14 TP53I11 RPS2 MEOX1 HRCT1 PDE2A NAMPT HLA-DMB FBL LGALS3BP CXCL12 BMP4 ITLN1 CD46 CA4 CD74 IFI27 ADGRL4 ICAM2 DAP PPP1R14A HEY1 FILIP1 RPL41 ANXA11 ZFP36L1 LAMP1 CRIP2 PALLD MAML1 RRAS DYNC1I2 CXCL2 RPS15A AKAP12 COTL1 DST CCL14 BHLHE40 STC1 KRTCAP2 LDHA RAB34 PELI1 SCNN1B PKP4 LIMCH1 ADM5 RPLP1 CDK2AP2 ELF1 TMEM140 BTG2 FLI1 TSPAN2 CLIC1 HLA-DQA1 NICOL1 CD151 SPHK1 THSD7A CFAP36 TMEM47 EHD4 FKBP2 IL1R1 STC2 EXOC3L2 CX3CL1 VCAN SARAF KPNA2 EEF1B2 TIE1 DKK2 GATA2 RPS3A TM4SF1 AQP1 IFI16 FEZ1 RPS18 ISG15 PLA2G2A RPS6 PABPC1 ENPP2 GIMAP7 RPS17 SPNS2 TFPI CDKN1A FAM107A MRPL33 PDLIM4 INSIG2 ANXA5 CSRP2 BCAP29 P2RY8 SNAI1 RNF144B RPS27A GPX3 LTC4S GABARAPL1 RPL28 C1R RPL7A SERPINE2 RGS3 GIMAP4 PLLP CDH13 RPL11 FTH1 FUT8 FSTL1 KIFC3 NR2F2 IFI6 PTGIS ITPR1 CAV2 HES4 LTBP4 VWA1 GNB4 TAGLN DAD1 ITGB1 VAMP8 XAF1 CEBPG DMTN CFD C7 C11orf96 CRYBG3 RPS24 GMFG ARHGEF2 PDLIM1 DOC2B UTRN CPE EPHB4 TMEM109 NCOA7 PRSS23 FAM167B ARL6IP5 PLVAP RAMP3 ACTA2 IFIT1 RPL39 OMD PDIA5 COX7A2 ACE AZIN1 NDFIP1 ZFP36 CARHSP1 ACKR1 STOM TMEM70 PPM1F OLFM1 YIPF4 CTSD NDUFA8 ATP6V0E1 IGFBP3 CP RTN4 BTG1 FILIP1L ATP1B3 RALGDS SULF1 INTS6 FBLIM1 DLL4 SYT11 STMN1 MYL9 TM9SF2 EPAS1 SLC29A1 RUNX1T1 IRX3 AAK1 RPS12 CTSB DDIT4 TMSB10 CTSC TPD52L1 PTAFR CDC42EP2 SOS1 IFI27L2 AGPAT1 TMOD1 TCOF1 TFF3 ASRGL1 IMPDH2 MMRN1 LEPR IFNAR2 SLCO2A1 ARGLU1 VAMP5 COX7A1 TMEM120A CSRP1 TSPAN12 RPS8 PTPN14 CCL21 SYT15 CD79B ABL2 FAM110D KRT10 TGFBR2 EPB41L3 SERPINH1 RPL26 IFITM1 RHOB ZNF385D SOD3 AP2S1 C8orf33 CTTNBP2NL HLA-DRB1 RPS7 ARHGDIB PFN2 CD14 MECOM FXYD6 EFEMP1 SHROOM1 RPS4X OAZ1 LAPTM5 PLCD3 TMED10 ITGA6 PPA1 RPLP0 RPL10A ID3 MGP SHE RPL4 CD200 SCARF1 SPARCL1 CCDC80 SFPQ CYB5R3 COMT ITSN2 FRY ZBTB38 MPZL2 ADAMTS6 ADAMTS4 RPL13 RPL34 EMP3 MAP1B CALU FN1 INHBB ARID5A PSMB6 ABI3BP KCNJ2 YWHAQ PLPP1 TMEM88 HYAL2 NANS GABARAPL2 B4GALT1 LAP3 NOSTRIN C1QTNF1 PNRC1 RAB32 ID4 RPS23 HLA-DRA PTPRB CAPZA2 TSHZ2 CNN3 PERP GLIPR2 RDX HLA-DPB1 PROCR HLA-DMA EIF3E SKP1 SULF2 EFEMP2 PLTP PMP22 IGFBP5 MLPH NRP1 C12orf57 MEIS2 NXPE3 CTSH PLEKHO2 CDC50A IFNGR1 MFAP4 LRG1 BCL3 N4BP2L2 PAIP2 C19orf33 RBP5 MDFI SLPI SLC14A1 FOXP1 HYAL1 S100A6 GAS6 DNASE1L3 HSPD1 MAP7D1 PCBD1 CLDN5 RAB13 PRDX4 FSCN1 PCSK5 SLC16A3 SYT1 PDK4 RFTN1 IFI44L EFNB2 PCMTD1 TUBA1A SLC75A1 AKAP17A COL15A1 LGALS1 GLUL RPS10 GJA5 ATP2A3 SH3PXD2B ANGPT2 CD36 RPL37 SORBS2 CAV1 JAG2 NEURL1B TRAPPC2L TMBIM6 CCDC3 C1S FBLN2 APP SRGN MAST4 TMEM100 PTPRG AIF1L ADAMTS9 CALM1 ADI1 HAPLN3 RPL12 ALPL STK38L NARF APOE HSD17B12 ELN SCARB1 ZBTB16 GIMAP1 PARVA KLF3 OGN HNRNPA1 EPB41L2 PGRMC2 CLIC3 SPRY1 IVNS1ABP TIMP3 IL6 RPL32 DUSP1 AKAP13 RPL35 CYBA

Column: 41598_2022_5404_MOESM1_ESM.xlsx-Hyp_OxPAPC_IL1B_OSS_vs_LSS_DEGs-SYMBOL
Caption: genes (DEGs) between the two extreme conditions, the combined stimuli (CoCl2 & OxPAPC & IL-**1**)  Supplementary Information 1
Genes (612): CLDN14 CLIC2 SUSD5 PIK3IP1 STAP2 LCN6 ABCB1 RIPK2 CYP1B1 TRIB1 TACC3 PDZD2 APOL1 CHN1 LURAP1L HLA-DRB1 CRTAC1 NFATC2 SIPA1L2 SRSF8 FAH TBXA2R ICAM1 F2RL2 H2AC11 ARHGAP32 ST3GAL2 MAN1A1 LRIG3 SLC7A7 MYPN ASAP3 GMFG SLC25A37 LHX6 AOX1 PLCL1 PTP4A3 DHX34 LRATD2 CACHD1 MMP10 NHERF2 KRT7 ZNF608 SLC29A3 MBOAT1 ALDH1A1 TNFSF15 IRF6 ENTPD1 CD180 LACC1 BCL6 C1QTNF1 ZNF326 CCN3 DHCR7 LCN10 TUBA4A RAMP2 TSPAN2 PRDM1 ADAMTS18 RNF125 ICOSLG NOSTRIN C3 EGR1 MT2A ZSWIM4 PMAIP1 ZNF436 SCARA3 CXADR ABI3 PLA2G4C LPXN PDGFRL VIPR1 NOTCH2NLA BIVM CXCL1 UHRF1 TNFAIP6 NEK10 HEG1 ATF3 CPXM2 ARRDC4 PALM AQP3 ITGB4 FOXM1 MGP TMEM150C ZDHHC14 GAB2 AMOTL1 MMP1 MALT1 KLF5 TMEM50B C1QTNF6 PTGS1 CX3CL1 MAML2 MAMDC2 SULT1B1 MYBL2 PLCG2 NGEF GMFB PIM1 GPR157 IL36B ANKRD44 CAPN11 TXNIP NEXN MACIR RAB11A CHAC1 CYP1A1 OGFRL1 DAPK2 KLF4 CSF3 ABHD17C ADM ITGB3 CFB MEF2C EPHA2 STEAP3 PRICKLE1 MYOF ANTXR1 CCL20 CA8 FBLN2 ADAM19 CENPF MUC4 ELFN1 ITGA9 C11orf91 DNM3 CYB5R2 ANKRD36C RHBDF2 GGT5 SULT1E1 F2RL1 LMNA ITGA6 CASKIN2 AQP1 TCN2 STC2 DTNA TNFRSF9 GPR52 BCL2L11 FRY SULT1A1 FAT4 DNMBP PELI2 MT1F MYO1B RNF24 IRAK2 HTR1D SACK1D MAT2A PDCD1LG2 ARID3B SAMD9 PZP MPZL2 C19orf33 HCFC1R1 KLF2 CUBN ERRFI1 AIF1L ZNF385D LGALS9B PIK3R3 UCP2 SLC19A1 GRAP CTSH HIF3A FABP5 RASD1 PFKFB3 ADAMTS6 DKK2 CCNB2 CXCL6 CDC25B SLCO2A1 CAPRIN2 GCKR FGF5 CCDC3 THBD SEC31B VPS37C NAV3 CTSS ITGA3 TPBG CASTOR1 RUNX1 CALCRL TIFA CLEC1A SLC30A1 ETV4 VANGL1 SEMA3F ITPR3 TFPI2 C1S XAF1 EMCN E2F8 LIF SYT9 NOS3 GRK5 CXCL8 COL27A1 MPP4 LIPH RELN LGALSL MRAS CXCL5 BUB1 MN1 LRRC4B RGS4 LXN N4BP3 SNCAIP ACAT1 F3 CHST2 CD58 ADAMTS1 UGCG CPA3 KRT19 NCAPG NFKB2 PTX3 ZNF366 MT1B HPSE KCNN4 NLGN4Y GJA4 NLE1 EEFSEC ETV1 RRAGD RNF144A SDC4 ATP8B2 SLC43A2 SLC7A2 TRAF5 ZRANB2 GCH1 PLK1 EFNA4 CCL5 ANLN LGR4 MTMR11 CORO2B RGL1 CGNL1 ETV5 MYCN SNAI1 CCM2L SPIN2A KCTD12 MT1A NRIP3 PLAT POU2F2 PI3 LIPG TLE1 PCDH17 NPFFR2 ARHGEF15 CLDN15 SPHK1 AXIN2 DOCK10 ARHGEF28 ARHGAP20 MAFF ALPL STK32B PLVAP ARG2 MT1M OLFML2A MARCHF3 REPS2 LMO7 PPP1R3B POPDC3 HS3ST1 SPRED2 ADAMTSL1 NLGN1 PMCH P4HA3 TNIP3 SLFN11 SLC25A33 MT1H FAM107A RNF19B SIRPB2 ST6GAL1 TMEM178A NPR1 SRXN1 EPHA4 ESM1 CD44 ADRB2 HRCT1 ZNF704 P2RX4 SYNC SPNS2 AMPD3 PPP1R10 ARHGEF3 APOD SELPLG ITGA10 CCND2 UBE2T ABCA7 ADCY4 PTMS ZNF286A INSYN2B TNFAIP8 C1orf74 CLMN GIPC3 ARGLU1 RELB TFF3 DGKA ZNF589 NPTX2 TLR2 TAGLN FABP3 EDIL3 PTGS2 LONRF3 TRAF1 LRIG1 ABCA1 TESC DTX4 ACKR3 MYC SORT1 NOTCH2 BAMBI BCAM NRCAM CCL2 IL1A MKI67 MSC CD34 HSPA12B DSEL S100A6 ARL4C ERMAP STX11 ASPM PLCD3 NR1D1 ENDOD1 ALDH3A1 TBXAS1 TSC22D3 PHACTR1 HSPA2 PCDH7 SLC39A6 BCL2 SOCS1 SLCO2B1 DRP2 KIF20A CXCR4 CCNJL TFAP2A ZCCHC7 DLGAP5 IGF2BP1 MT1E GAREM1 AGER CSF2 SYT14 WFDC1 MT1X LAMP3 UNC13D KCNN3 HIVEP2 BAIAP2 RRM2 CCNA2 TRIM2 FGF2 MYOZ2 RAPGEF4 KIAA1549 PRC1 RASSF2 TINAGL1 OAF MCF2L OAS2 CTHRC1 ELK3 TOP2A SLC4A7 ADGRA3 BACH1 FCGR2A RAPGEF5 OSGIN2 TNFRSF25 SLITRK4 NHSL2 CMTM8 PTPRR TCF7L1 TNFSF18 KIFC1 ADARB1 IGFBP5 DNER STARD8 NAV2 SLCO4A1 PAPLN CEACAM1 GSTM4 SACK1G LYVE1 QPCTL BIRC3 ARRDC3 CDC20 CMKLR1 USP31 ELAC1 EXOC3L2 FHL2 ITM2C PGF ANO2 TMEM163 SLC29A4 LIMS2 DSE PDE7B PCDH10 CLEC3B SHCBP1 CROT PPP1R14A E2F7 GJA5 ACP5 FGF12 GSTO1 NRG1 MERTK KCNN2 TNFAIP3 GK TGFB1I1 KCNJ2 TMT1A HYAL1 SELE MYOM3 SLC41A1 GSN H2AC14 ZC3H12C CRYZ KIF26B MEIS2 FBN2 CXXC5 SPIN4 ARL15 ENOSF1 LPAR6 PEG10 CTSK MT1G IPMK TK1 LAMC2 ITGB8 H1-5 KIAA0040 FBXO32 SLC16A6 RUMY3 PDE4B RND3 FIGNL2 IL1B TLL1 KHDRBS3 PLAC9 IL7R CAMK4 IL6 GSDMC SYNE3 ELN SCN1B SELL SLC7A5 CLDN1 ANGPT2 RMI1 OSGIN1 PI16 MALL ARSJ APEH TOX2 ST8SIA6 PIK3C2B LGALS9 ATPSCKMT DUSP8 SIGIRR GDF15 CDC45 SPIN2B CRYBB3 OCIAD2 ANP32A CHST15 RAB3B ASS1 CRACDL NFKBIZ ATP8B1 SLC11A2 EPHX4 PIM3 KNL1 H2AC13 CXCL3 POSTN SOCS3 MEF2A SLC43A1 GPER1 A2M ADAM15 PPIF NUAK2 CCNG2 ESYT2 CSF1 PTGDS IGFBP4 CHST1 PIK3CD TRAF3 OR1L8 ATP1B1 ABCG2 CDC42EP5 ANKRD36 S100A10 ZNF844 ID2 ACSL5
